Paper: PMC8329960 (part 2 of 2)
Gene lists read by software from the paper's tables and supplementary files (Rummagene). Names were converted to human gene symbols, whatever the organism studied; row order is not kept.

Column: FEB4-11-2078-s001.xlsx-LUAD_Enzyme-encoding_gene-HGNC_ID; FEB4-11-2078-s001.xlsx-LUSC_Enzyme-encoding_gene-HGNC_ID
Genes (1863): A4GALT A4GNT AACS AADAC AADAT AANAT AASS ABAT ABCA1 ABCA3 ABCA4 ABCA8 ABCB1 ABCB11 ABCB4 ABCB6 ABCC1 ABCC11 ABCC2 ABCC3 ABCC4 ABCC5 ABCC8 ABCC9 ABCD1 ABCD2 ABCD3 ABCG2 ABCG5 ABCG8 ABHD5 ABO ACAA1 ACAA2 ACACA ACACB ACAD10 ACAD11 ACAD8 ACAD9 ACADL ACADM ACADS ACADSB ACADVL ACAT1 ACAT2 ACE ACE2 ACER1 ACER2 ACER3 ACHE ACLY ACMSD ACO1 ACO2 ACOT1 ACOT11 ACOT12 ACOT13 ACOT2 ACOT4 ACOT6 ACOT7 ACOT8 ACOX1 ACOX2 ACOX3 ACP1 ACP2 ACP3 ACP4 ACP5 ACP6 ACP7 ACSBG1 ACSBG2 ACSL1 ACSL3 ACSL4 ACSL5 ACSL6 ACSM1 ACSM2A ACSM2B ACSM3 ACSM4 ACSM5 ACSS1 ACSS2 ACSS3 ACY1 ACY3 ACYP1 ACYP2 ADA ADCY1 ADCY10 ADCY2 ADCY3 ADCY4 ADCY5 ADCY6 ADCY7 ADCY8 ADCY9 ADH1A ADH1B ADH1C ADH4 ADH5 ADH6 ADH7 ADHFE1 ADI1 ADK ADO ADSL ADSS1 ADSS2 AFMID AGA AGK AGL AGMAT AGPAT1 AGPAT2 AGPAT3 AGPAT4 AGPAT5 AGXT AGXT2 AHCY AHCYL1 AICDA AK1 AK2 AK3 AK4 AK5 AK7 AKR1A1 AKR1B1 AKR1B10 AKR1B15 AKR1C1 AKR1C2 AKR1C3 AKR1C4 AKR1C8 AKR1D1 AKR7A2 ALAD ALAS1 ALAS2 ALDH18A1 ALDH1A1 ALDH1A2 ALDH1A3 ALDH1B1 ALDH1L1 ALDH1L2 ALDH2 ALDH3A1 ALDH3A2 ALDH3B1 ALDH3B2 ALDH4A1 ALDH5A1 ALDH6A1 ALDH7A1 ALDH9A1 ALDOA ALDOB ALDOC ALG10 ALG12 ALG1L2 ALG5 ALOX12 ALOX15 ALOX15B ALOX5 ALPG ALPI ALPL ALPP AMACR AMD1 AMDHD1 AMDHD2 AMPD1 AMPD2 AMPD3 AMT AMY1A AMY1B AMY1C AMY2A AMY2B ANPEP AOC1 AOC2 AOC3 AOX1 APRT AQP1 AQP10 AQP2 AQP3 AQP4 AQP5 AQP7 AQP8 AQP9 ARG1 ARG2 ARSA ARSB ASAH1 ASAH2 ASH1L ASL ASMT ASNS ASPA ASPG ASRGL1 ASS1 ATIC ATP10A ATP11A ATP11C ATP1A1 ATP1A2 ATP1A3 ATP1A4 ATP1B1 ATP1B2 ATP1B3 ATP1B4 ATP2B1 ATP2B2 ATP2B3 ATP2B4 ATP4A ATP4B ATP5F1A ATP5F1B ATP5F1C ATP5F1D ATP5F1E ATP5MC1 ATP5MC2 ATP5MC3 ATP5ME ATP5MF ATP5MG ATP5MGL ATP5PB ATP5PD ATP5PF ATP5PO ATP6V0A1 ATP6V0A2 ATP6V0A4 ATP6V0B ATP6V0C ATP6V0D1 ATP6V0D2 ATP6V0E1 ATP6V1A ATP6V1B1 ATP6V1B2 ATP6V1C1 ATP6V1C2 ATP6V1D ATP6V1E1 ATP6V1E2 ATP6V1F ATP6V1G1 ATP6V1G2 ATP6V1G3 ATP6V1H ATP8A1 ATP8B1 ATP8B2 AUH AZIN2 B3GALNT1 B3GALNT2 B3GALT1 B3GALT2 B3GALT4 B3GALT5 B3GALT6 B3GAT1 B3GAT2 B3GAT3 B3GLCT B3GNT2 B3GNT3 B3GNT4 B3GNT5 B3GNT6 B3GNT7 B3GNT8 B3GNT9 B4GALNT1 B4GALNT2 B4GALNT3 B4GALNT4 B4GALT1 B4GALT2 B4GALT3 B4GALT4 B4GALT5 B4GALT6 B4GALT7 B4GAT1 BAAT BBOX1 BCAT1 BCAT2 BCHE BCKDHA BCKDHB BCO1 BDH1 BDH2 BHMT BHMT2 BLVRA BLVRB BPGM BPNT1 BSG BTD C1GALT1 CA1 CA12 CA13 CA14 CA2 CA3 CA4 CA5A CA5B CA6 CA7 CA8 CA9 CAD CANT1 CARNS1 CAT CBR1 CBR3 CBR4 CBS CD36 CD38 CDA CDIPT CDO1 CDS1 CDS2 CEL CEPT1 CERK CERS1 CERS2 CERS3 CERS4 CERS5 CERS6 CERT1 CES1 CES2 CES3 CES5A CFTR CH25H CHAT CHDH CHIA CHIT1 CHKA CHKB CHPF CHPF2 CHPT1 CHST1 CHST11 CHST12 CHST13 CHST14 CHST2 CHST3 CHST4 CHST5 CHST6 CHST7 CHSY1 CHSY3 CKB CKM CKMT1A CKMT1B CKMT2 CLC CLPS CLTRN CLYBL CMA1 CMAS CMPK1 CMPK2 CNDP1 CNDP2 CNP COASY COMT COMTD1 COQ2 COQ3 COQ5 COQ6 COQ7 COX4I1 COX4I2 COX5A COX5B COX6A1 COX6A2 COX6B1 COX6B2 COX6C COX7A1 COX7A2 COX7A2L COX7B COX7B2 COX7C COX8A COX8C COXFA4 CP CPA1 CPA2 CPA5 CPA6 CPOX CPS1 CPT1A CPT1B CPT1C CPT2 CRAT CRLS1 CROT CS CSAD CSGALNACT1 CSGALNACT2 CTBP1 CTDSPL2 CTH CTPS1 CTPS2 CTSA CYB5D1 CYB5R1 CYB5R2 CYB5R3 CYBRD1 CYC1 CYP11A1 CYP11B1 CYP11B2 CYP17A1 CYP19A1 CYP1A1 CYP1A2 CYP1B1 CYP21A2 CYP24A1 CYP27A1 CYP27B1 CYP2A13 CYP2A6 CYP2A7 CYP2B6 CYP2C18 CYP2C19 CYP2C8 CYP2C9 CYP2D6 CYP2E1 CYP2F1 CYP2J2 CYP2S1 CYP2U1 CYP39A1 CYP3A4 CYP3A43 CYP3A5 CYP3A7 CYP46A1 CYP4A11 CYP4B1 CYP4F11 CYP4F12 CYP4F2 CYP4F22 CYP4F3 CYP4F8 CYP4V2 CYP4X1 CYP4Z1 CYP51A1 CYP7A1 CYP7B1 CYP8B1 DAGLA DAGLB DAO DBH DBI DBT DCK DCT DCTD DCTPP1 DCXR DDC DDO DECR1 DECR2 DEGS1 DEGS2 DERA DGAT1 DGAT2 DGKA DGKB DGKD DGKE DGKG DGKH DGKI DGKQ DGKZ DGUOK DHCR24 DHCR7 DHFR DHODH DHRS2 DHRS3 DHRS4 DHRS9 DIO1 DIO2 DIO3 DLAT DLD DLST DMAC2L DMGDH DOLPP1 DOT1L DPEP1 DPEP2 DPEP3 DPM2 DPYD DPYS DPYSL2 DPYSL3 DTYMK DUOX1 DUOX2 DUSP11 DUT EBP ECH1 ECHDC2 ECHS1 ECI1 ECI2 EHHADH EHMT1 EHMT2 ELOVL1 ELOVL2 ELOVL3 ELOVL4 ELOVL5 ELOVL6 ELOVL7 ENO1 ENO2 ENO3 ENOPH1 ENPP1 ENPP2 ENPP3 ENPP6 ENPP7 ENTPD1 ENTPD2 ENTPD3 ENTPD4 ENTPD5 ENTPD6 ENTPD8 EPHX2 EPX ESD ETFA ETFB ETFDH ETNK1 ETNK2 ETNPPL EXT1 EXT2 EXTL1 EXTL2 EXTL3 FAAH2 FABP1 FABP12 FABP2 FABP3 FABP4 FABP5 FABP6 FABP7 FABP9 FADS1 FADS2 FADS3 FADS6 FAH FAM20B FASN FAXDC2 FBP1 FBP2 FCSK FDFT1 FDPS FECH FGGY FH FIG4 FLAD1 FLVCR1 FN3K FN3KRP FOLR1 FOLR2 FOLR3 FPGS FPGT FTCD FTH1 FTL FTMT FUCA1 FUCA2 FUT1 FUT2 FUT3 FUT4 FUT5 FUT6 FUT7 FUT9 G6PC1 G6PC2 G6PC3 G6PD GAA GAD1 GAD2 GAL3ST1 GALC GALE GALK1 GALK2 GALNS GALNT1 GALNT10 GALNT11 GALNT12 GALNT13 GALNT14 GALNT15 GALNT2 GALNT3 GALNT4 GALNT5 GALNT6 GALNT7 GALNT8 GALNT9 GALNTL5 GALT GAMT GANC GAPDH GAPDHS GART GATM GBA1 GBA2 GBE1 GBGT1 GCAT GCDH GCH1 GCK GCLC GCLM GCNT1 GCNT2 GCNT3 GCNT4 GCNT7 GCSH GDA GFPT1 GFPT2 GFUS GGCT GGH GGPS1 GGT1 GGT5 GGT6 GGT7 GGTLC1 GGTLC2 GK GK2 GK3 GLA GLB1 GLB1L GLCE GLDC GLO1 GLRX GLRX2 GLS GLS2 GLT6D1 GLT8D1 GLT8D2 GLTP GLUD1 GLUD2 GLUL GLYAT GLYCTK GM2A GMDS GMPPA GMPPB GMPR GMPR2 GMPS GNE GNMT GNPDA1 GNPDA2 GNPNAT1 GNS GOT1 GOT2 GPAA1 GPAM GPAT4 GPCPD1 GPD1 GPD2 GPI GPT GPT2 GPX1 GPX2 GPX3 GPX4 GPX5 GPX6 GPX7 GPX8 GRHPR GSR GSS GSTM1 GSTM2 GSTZ1 GUCA1A GUCY1A1 GUCY1A2 GUCY1B1 GUCY2C GUCY2D GUCY2F GUK1 GUSB GYG1 GYG2 GYS1 GYS2 H6PD HAAO HACD1 HACD2 HACD3 HACD4 HACL1 HADH HADHA HADHB HAGH HAGHL HAL HAO1 HAO2 HAS1 HAS2 HAS3 HCST HDC HDLBP HEPH HEXA HEXB HEXD HGD HIBADH HIBCH HIGD2A HK1 HK2 HK3 HKDC1 HLCS HMBS HMGCL HMGCLL1 HMGCR HMGCS1 HMGCS2 HMOX1 HMOX2 HNMT HPD HPGD HPGDS HPRT1 HS2ST1 HS3ST1 HS3ST2 HS3ST3A1 HS3ST3B1 HS3ST4 HS3ST5 HS3ST6 HS6ST1 HS6ST2 HS6ST3 HSD11B1 HSD11B1L HSD11B2 HSD17B1 HSD17B10 HSD17B11 HSD17B12 HSD17B14 HSD17B2 HSD17B3 HSD17B4 HSD17B6 HSD17B7 HSD17B8 HSD3B1 HSD3B2 HSD3B7 HTATIP2 HYAL3 HYKK IDH1 IDH2 IDH3A IDH3B IDH3G IDI1 IDI2 IDO1 IDO2 IDS IDUA IL4I1 IMPA1 IMPA2 IMPDH1 IMPDH2 INPP1 INPP4A INPP4B INPP5A INPP5B INPP5D INPP5E INPP5F INPP5J INPPL1 IP6K1 IP6K2 IP6K3 IREB2 ISYNA1 ITPA ITPK1 ITPKA ITPKB ITPKC IVD KCNJ11 KCNJ8 KDSR KHK KL KMO KMT2A KMT2B KMT2C KMT2D KMT2E KMT5A KMT5B KMT5C KYAT1 KYNU LALBA LAP3 LBR LCAT LCLAT1 LCT LDHA LDHAL6A LDHAL6B LDHB LDHC LDHD LGALS13 LGSN LHPP LIPA LIPC LIPE LIPF LIPG LOXL2 LPIN1 LPIN2 LPIN3 LPL LPO LRAT LRTOMT LSS LTA4H LTC4S LYZL1 MAGEA2B MAN2B1 MANBA MANSC1 MAOA MAOB MAT1A MAT2A MAT2B MBOAT1 MBOAT2 MCCC1 MCCC2 MCEE MDH1 MDH1B MDH2 MDP1 ME1 ME2 ME3 MECR MGAM MGAT4C MGAT4D MGAT5 MGAT5B MGLL MGST2 MGST3 MIA3 MINPP1 MIOX MIP MLYCD MMAA MMUT MOGAT1 MOGAT2 MOXD1 MPC1 MPC2 MPI MPO MPST MSMO1 MT-CO1 MT-CO2 MT-CO3 MT-CYB MT-ND1 MT-ND2 MT-ND3 MT-ND4 MT-ND4L MT-ND5 MT-ND6 MTAP MTHFD1 MTHFD1L MTHFD2 MTHFD2L MTHFR MTHFS MTMR1 MTMR14 MTMR2 MTMR3 MTMR6 MTMR7 MTMR8 MTR MVD MVK MYO5B NADK NADSYN1 NAGA NAGK NAGLU NAGS NAMPT NANP NANS NAPRT NDST1 NDST2 NDST3 NDST4 NDUFA1 NDUFA10 NDUFA11 NDUFA12 NDUFA13 NDUFA2 NDUFA3 NDUFA5 NDUFA6 NDUFA7 NDUFA8 NDUFA9 NDUFAB1 NDUFB1 NDUFB10 NDUFB11 NDUFB2 NDUFB3 NDUFB4 NDUFB5 NDUFB6 NDUFB7 NDUFB8 NDUFB9 NDUFC1 NDUFC2 NDUFS1 NDUFS2 NDUFS3 NDUFS4 NDUFS5 NDUFS6 NDUFS7 NDUFS8 NDUFV1 NDUFV2 NDUFV3 NEU1 NEU2 NEU3 NEU4 NIT2 NME1 NME2 NME3 NME4 NME6 NME7 NMNAT1 NMNAT2 NMNAT3 NMRK1 NNMT NNT NOL9 NOS1 NOS2 NOS3 NPC1 NPC1L1 NPR1 NPR2 NQO1 NSD1 NSD2 NSD3 NSDHL NSF NT5C NT5C1A NT5C1B NT5C1B-RDH14 NT5C2 NT5C3A NT5DC3 NT5E NT5M NUDT12 NUDT5 OAT OCRL ODC1 OGA OGDH OGT OPLAH OTC OXCT1 OXCT2 OXSM P4HA1 P4HA2 P4HA3 PAFAH1B1 PAFAH1B2 PAFAH1B3 PAFAH2 PAH PAICS PANK1 PANK2 PANK3 PANK4 PAPSS1 PAPSS2 PC PCBD1 PCBD2 PCK1 PCK2 PCYT1A PCYT1B PCYT2 PDE10A PDE11A PDE1A PDE1B PDE1C PDE2A PDE3A PDE3B PDE4A PDE4B PDE4C PDE4D PDE5A PDE6A PDE6B PDE6C PDE6D PDE6G PDE6H PDE7A PDE7B PDE8A PDE8B PDE9A PDHA1 PDHA2 PDHB PDHX PDPR PDXK PDXP PECR PEMT PEPD PFAS PFKFB1 PFKFB2 PFKFB3 PFKFB4 PFKL PFKM PFKP PGAM1 PGAM2 PGAP1 PGD PGGHG PGK1 PGK2 PGLS PGM1 PGM2 PGM2L1 PGM3 PGS1 PHEX PHGDH PHOSPHO1 PHPT1 PHYH PHYKPL PI4K2A PI4KA PI4KB PIGA PIGB PIGC PIGF PIGG PIGH PIGK PIGL PIGM PIGN PIGO PIGP PIGQ PIGS PIGT PIGU PIGV PIGW PIGX PIGZ PIK3C2A PIK3C2B PIK3C2G PIK3C3 PIK3CA PIK3CB PIK3CD PIK3CG PIK3R1 PIK3R2 PIK3R3 PIK3R5 PIKFYVE PIP4K2A PIP4K2B PIP4K2C PIP5K1A PIP5K1B PIP5K1C PIP5KL1 PIPOX PISD PKLR PKM PLA2G10 PLA2G12A PLA2G1B PLA2G2A PLA2G2D PLA2G2E PLA2G2F PLA2G3 PLA2G4A PLA2G4B PLA2G4E PLA2G5 PLA2G6 PLA2G7 PLCB1 PLCB2 PLCB3 PLCB4 PLCD1 PLCD3 PLCD4 PLCE1 PLCG1 PLCG2 PLCH1 PLCH2 PLCL1 PLCXD2 PLCZ1 PLD1 PLD2 PLD3 PLD4 PLD6 PLPBP PLPP1 PLPP2 PLPP3 PLPP4 PLPP5 PLPP6 PLPP7 PLPPR2 PLPPR3 PLPPR4 PLPPR5 PMM1 PMM2 PMPCA PMVK PNLIP PNLIPRP1 PNLIPRP2 PNLIPRP3 PNMT PNP PNPLA2 PNPLA3 PNPLA4 PNPO POFUT3 POFUT4 POGLUT1 POMGNT1 PON3 PPA1 PPA2 PPAT PPCDC PPCS PPIP5K1 PPIP5K2 PPOX PPT1 PPT2 PRDX1 PRDX2 PRDX3 PRDX6 PRODH PRODH2 PRPS1 PRPS1L1 PRPS2 PSAP PSAT1 PSPH PTDSS1 PTDSS2 PTEN PTGDS PTGES PTGES2 PTGES3 PTGIS PTGR3 PTGS1 PTGS2 PTPDC1 PTPMT1 PTPRQ PTS PXDN PXDNL PXYLP1 PYCR1 PYCR2 PYCR3 PYGB PYGL PYGM QDPR QPRT QTGAL RALBP1 RBKS RBP1 RBP2 RBP4 RDH10 RDH11 RDH12 RDH13 RDH14 RDH16 RDH5 RDH8 RENBP RFK RHAG RHBG RHCG RPE RPIA RPL14 RPP14 RRM1 RRM2 RRM2B RWDD2A SACM1L SARDH SAT1 SAT2 SC5D SCARB1 SCARF2 SCD SCD5 SCP2 SDHA SDHB SDHC SDHD SDR16C5 SDR42E1 SDR42E2 SDR9C7 SDS SDSL SEC11A SEC11C SELENOI SETD1A SETD1B SETD2 SETD7 SETDB1 SETDB2 SETMAR SGMS1 SGMS2 SGPL1 SGPP1 SGPP2 SGSH SHMT1 SHMT2 SI SLC10A1 SLC10A2 SLC10A6 SLC11A1 SLC11A2 SLC12A1 SLC12A2 SLC12A3 SLC12A4 SLC12A5 SLC12A6 SLC12A7 SLC13A1 SLC13A2 SLC13A3 SLC13A4 SLC13A5 SLC14A1 SLC14A2 SLC15A1 SLC15A2 SLC16A1 SLC16A10 SLC16A2 SLC16A3 SLC16A7 SLC16A8 SLC17A1 SLC17A2 SLC17A3 SLC17A4 SLC17A5 SLC17A6 SLC17A7 SLC17A8 SLC18A1 SLC18A2 SLC18A3 SLC19A1 SLC19A2 SLC19A3 SLC1A1 SLC1A2 SLC1A3 SLC1A4 SLC1A5 SLC1A6 SLC1A7 SLC20A1 SLC20A2 SLC22A1 SLC22A10 SLC22A11 SLC22A12 SLC22A13 SLC22A2 SLC22A3 SLC22A4 SLC22A5 SLC22A6 SLC22A7 SLC22A8 SLC22A9 SLC23A1 SLC23A2 SLC24A1 SLC24A2 SLC24A3 SLC24A4 SLC25A1 SLC25A10 SLC25A11 SLC25A12 SLC25A13 SLC25A14 SLC25A15 SLC25A16 SLC25A17 SLC25A18 SLC25A19 SLC25A2 SLC25A20 SLC25A21 SLC25A22 SLC25A26 SLC25A27 SLC25A28 SLC25A29 SLC25A37 SLC25A4 SLC25A5 SLC25A6 SLC26A1 SLC26A11 SLC26A2 SLC26A3 SLC26A4 SLC26A6 SLC26A7 SLC26A8 SLC26A9 SLC27A1 SLC27A2 SLC27A3 SLC27A4 SLC27A5 SLC27A6 SLC28A1 SLC28A2 SLC28A3 SLC29A1 SLC29A2 SLC29A3 SLC29A4 SLC2A1 SLC2A10 SLC2A11 SLC2A12 SLC2A13 SLC2A14 SLC2A2 SLC2A3 SLC2A4 SLC2A5 SLC2A6 SLC2A7 SLC2A8 SLC2A9 SLC30A1 SLC32A1 SLC33A1 SLC34A1 SLC34A2 SLC34A3 SLC35A1 SLC35A2 SLC35A3 SLC35B2 SLC35B4 SLC35C1 SLC35D1 SLC35D2 SLC36A1 SLC36A2 SLC36A4 SLC37A1 SLC37A4 SLC38A1 SLC38A2 SLC38A3 SLC38A4 SLC38A5 SLC3A1 SLC3A2 SLC40A1 SLC43A1 SLC43A2 SLC46A1 SLC47A1 SLC47A2 SLC4A1 SLC4A10 SLC4A2 SLC4A3 SLC4A4 SLC4A5 SLC4A7 SLC4A8 SLC4A9 SLC51A SLC51B SLC52A1 SLC52A2 SLC52A3 SLC5A1 SLC5A10 SLC5A11 SLC5A12 SLC5A2 SLC5A3 SLC5A5 SLC5A6 SLC5A7 SLC5A8 SLC5A9 SLC6A1 SLC6A11 SLC6A12 SLC6A13 SLC6A14 SLC6A18 SLC6A19 SLC6A2 SLC6A20 SLC6A3 SLC6A4 SLC6A5 SLC6A6 SLC6A7 SLC6A8 SLC6A9 SLC7A1 SLC7A10 SLC7A11 SLC7A2 SLC7A3 SLC7A5 SLC7A6 SLC7A7 SLC7A8 SLC7A9 SLC8A1 SLC8A2 SLC8A3 SLC9A1 SLC9A2 SLC9A3 SLC9A4 SLC9A5 SLC9A7 SLC9A8 SLCO1A2 SLCO1B1 SLCO1B3 SLCO1C1 SLCO2A1 SLCO2B1 SLCO3A1 SLCO4A1 SMPD1 SMPD2 SMPD3 SMPD4 SMS SMYD3 SOAT1 SOAT2 SOD1 SOD2 SOD3 SORD SPCS1 SPCS2 SPCS3 SPHK1 SPHK2 SPR SPTLC1 SPTLC2 SPTLC3 SQLE SRD5A1 SRD5A2 SRD5A3 SRM ST3GAL1 ST3GAL2 ST3GAL3 ST3GAL4 ST3GAL5 ST3GAL6 ST6GALNAC1 ST6GALNAC2 ST6GALNAC3 ST6GALNAC4 ST6GALNAC5 ST6GALNAC6 ST8SIA1 ST8SIA4 ST8SIA5 STARD3 STRA6 STS STT3A STT3B SUCLA2 SUCLG1 SUCLG2 SULT1A1 SULT1A2 SULT1A3 SULT1B1 SULT1C2 SULT1E1 SULT2A1 SULT2B1 SULT4A1 SUOX SUV39H1 SUV39H2 SYNJ1 SYNJ2 TALDO1 TAT TBCB TBXAS1 TCIRG1 TDO2 TECR TECRL TH THNSL1 THTPA TK1 TK2 TKFC TKT TKTL1 TKTL2 TM7SF2 TMEM91 TMLHE TNNI3K TNS2 TPH1 TPH2 TPI1 TPK1 TPO TPP1 TPSAB1 TPSB2 TPSD1 TPTE2 TREH TST TUSC3 TXNRD1 TXNRD2 TYMP TYMS TYR TYRP1 UAP1 UAP1L1 UCK1 UCK2 UCKL1 UCP1 UCP2 UCP3 UEVLD UGCG UGDH UGGT1 UGGT2 UGP2 UGT1A1 UGT1A10 UGT1A3 UGT1A4 UGT1A5 UGT1A6 UGT1A7 UGT1A8 UGT1A9 UGT2A1 UGT2A3 UGT2B10 UGT2B11 UGT2B15 UGT2B17 UGT2B28 UGT2B4 UGT2B7 UGT8 UMPS UPB1 UPP1 UPP2 UPRT UQCR10 UQCR11 UQCRB UQCRC1 UQCRC2 UQCRFS1 UQCRH UQCRQ UROC1 UROD UROS UST UXS1 VNN1 VNN2 WWOX XDH XYLB XYLT1 XYLT2

Column: FEB4-11-2078-s007.xlsx-LUAD-Factor_loading-Gene
Caption: 1 had factor loadings > 0.73 (Fig. 7A; numerical data are listed in Doc. **S8**)  Doc. S8. Results of factor analysis  Click here for additional data file
Genes (30): ACAA2 ALDH4A1 AZIN2 CA12 CA3 CA5A CAT DERA ENO1 GAPDH GLO1 GLTP GSR MTHFD2 OCRL PC PKLR PKM PLPBP PLPP1 PTDSS1 SLC13A2 SLC13A5 SLC20A1 SLC22A7 SLC36A4 SLC5A3 SLC6A9 TPI1 UGP2

Column: FEB4-11-2078-s007.xlsx-LUSC-Factor_loading-Gene
Caption: 1 had factor loadings > 0.73 (Fig. 7A; numerical data are listed in Doc. **S8**)  Doc. S8. Results of factor analysis  Click here for additional data file
Genes (41): ABAT ACE2 AGL AK3 ALAS2 AQP8 CRAT GLO1 HSD17B2 KYAT1 MTHFR MTMR7 PFKP PTDSS1 SLC12A4 SLC13A2 SLC13A4 SLC16A2 SLC20A1 SLC23A2 SLC24A1 SLC25A11 SLC28A1 SLC28A2 SLC36A4 SLC43A1 SLC43A2 SLC4A2 SLC4A7 SLC5A10 SLC5A12 SLC5A2 SLC5A7 SLC6A2 SLC6A9 SLC7A10 SLC7A2 SLC9A1 SLCO1C1 SLCO2B1 SLCO4A1

Column: FEB4-11-2078-s003.xlsx-LUAD-Gene
Caption: these dysregulations were within [0.69, 0.76] for LUAD and [0.76, 0.81] for LUSC (Doc. **S5**)  Doc. S5. Inferred oncogenes for LUAD and LUSC  Click here for additional data file
Genes (45): ACAA2 ALAS2 ALDH4A1 AZIN2 CA12 CA3 CA5A CAT DERA ENO1 GAPDH GLO1 GLTP GPD1 GSR IDH2 MPC1 MTHFD2 MTMR1 NIT2 NQO1 OCRL PC PFKP PKLR PKM PLPBP PLPP1 PRPS1L1 PTDSS1 RPP14 SLC13A2 SLC13A5 SLC20A1 SLC22A7 SLC24A1 SLC25A11 SLC36A4 SLC5A3 SLC5A5 SLC6A4 SLC6A9 SLC8A3 TPI1 UGP2

Column: FEB4-11-2078-s003.xlsx-LUSC-Gene; FEB4-11-2078-s009.xlsx-LUSC-FSVA-gene
Caption: these dysregulations were within [0.69, 0.76] for LUAD and [0.76, 0.81] for LUSC (Doc. **S5**)  Doc. S5. Inferred oncogenes for LUAD and LUSC  Click here for additional data file
Genes (84): ABAT ACE2 ADSS2 AGL AK3 ALAS2 ALDH4A1 AOX1 AQP8 CLC CRAT DCK ENO1 FAM20B FOLR1 GAPDH GLO1 GLS GLTP GPCPD1 H6PD HSD11B2 HSD17B2 IREB2 KYAT1 MTHFD2 MTHFR MTMR7 NME1 PFKP PGK1 PKLR PKM PTDSS1 RHBG RRM2B SCP2 SLC12A4 SLC13A2 SLC13A4 SLC13A5 SLC16A2 SLC19A3 SLC1A5 SLC20A1 SLC22A7 SLC23A2 SLC24A1 SLC24A4 SLC25A11 SLC25A6 SLC28A1 SLC28A2 SLC36A4 SLC38A3 SLC43A1 SLC43A2 SLC4A2 SLC4A5 SLC4A7 SLC5A1 SLC5A10 SLC5A11 SLC5A12 SLC5A2 SLC5A3 SLC5A5 SLC5A7 SLC5A8 SLC6A1 SLC6A19 SLC6A2 SLC6A9 SLC7A10 SLC7A2 SLC8A3 SLC9A1 SLCO1C1 SLCO2A1 SLCO2B1 SLCO3A1 SLCO4A1 SORD TALDO1

Column: FEB4-11-2078-s009.xlsx-LUAD-FSVA-gene
Caption: compared with the lower and upper bounds of the template through interval computation (Doc. **S9**)  Doc. S9. The lower and upper flux‐sum bounds obtained through MFVA  Click here for additional data file
Genes (44): ACAA2 ALAS2 ALDH4A1 AZIN2 CA12 CA3 CA5A CAT DERA ENO1 GAPDH GLO1 GLTP GPD1 GSR IDH2 MPC1 MTHFD2 MTMR1 NIT2 NQO1 OCRL PC PFKP PKLR PKM PLPBP PLPP1 PRPS1L1 PTDSS1 RPP14 SLC13A2 SLC13A5 SLC20A1 SLC22A7 SLC24A1 SLC36A4 SLC5A3 SLC5A5 SLC6A4 SLC6A9 SLC8A3 TPI1 UGP2

Column: FEB4-11-2078-s009.xlsx-LUAD-FSVA-gene_1
Genes (29): ACAA2 ALDH4A1 AZIN2 CA12 CA3 CAT DERA ENO1 GAPDH GLO1 GLTP GSR MTHFD2 OCRL PC PKLR PKM PLPBP PLPP1 PTDSS1 SLC13A2 SLC13A5 SLC20A1 SLC22A7 SLC36A4 SLC5A3 SLC6A9 TPI1 UGP2

Column: FEB4-11-2078-s009.xlsx-LUSC-FSVA-Gene
Genes (30): ACE2 AGL ALAS2 AQP8 ENO1 GLO1 GLTP H6PD KYAT1 PFKP PKM PTDSS1 SLC12A4 SLC13A4 SLC13A5 SLC16A2 SLC20A1 SLC23A2 SLC25A11 SLC43A1 SLC4A2 SLC5A10 SLC5A12 SLC5A2 SLC6A2 SLC7A10 SLC7A2 SLC9A1 SLCO1C1 SLCO2B1
